Paper: PMC11347840
Gene lists read by software from the paper's tables and supplementary files (Rummagene). Names were converted to human gene symbols, whatever the organism studied; row order is not kept.

Column: mmc1.docx-0-Supplementary_table_1a_Genetic_alterations_in_HUB-08-B2-022A
Genes (6): SMAD4, KDM6A, TP53, ARID1A, KRAS, CDKN2A

Column: mmc1.docx-1-Supplementary_table_1b_Genetic_alterations_in_HUB-08-B2-026B
Genes (6): EEF2, TP53, GNAS, KRAS, CDKN2A, SMAD4
